Paper: PMC9556798
Source: Rummagene, which extracts columns of genes from supplementary tables. Genes are given as human symbols even where the study used another organism, and not in the table's order.

Column: mmc1.docx-1-Gene1
Caption: S Fig. Table for production 22.8.11.docx
Genes (10): ERBIN, ACAP1, NOD2, TRAF6, TLR4, IRAK1, RIPK2, NOD1, SOCS1, CD180
